Paper: PMC7246025 (part 1 of 2)
Source: Rummagene, which extracts columns of genes from supplementary tables. Genes are given as human symbols even where the study used another organism, and not in the table's order.

Column: peerj-08-8873-s011.xls-overlap-Supplementary_Table_3_The_comparison_of_subtype_specific_genes_between_our_study_and_previous_study; peerj-08-8873-s009.xlsx-Sheet1-Unnamed_4
Caption: five genes were robust for subtype classification and consistent with other studies (Fig. S7; **Table S4**)  The comparison of subtype specific genes between our study and previous study  Click here for additional data file
Genes (423): ADAMDEC1, ADAMTS1, ADORA3, ADRA2A, AGT, AKR1C3, ALDH1A1, ALDH1A3, ALKAL2, AMIGO2, ANK3, ANXA3, ANXA4, AQP9, ARHGAP18, ARHGEF3, ATP10D, ATP1A2, BACE2, BAG3, BAMBI, BCHE, BCL11A, BCL2A1, BCO1, BGN, BLNK, BMP2, BMP4, BMPER, BST2, BTN3A3, C1QA, C1QB, C1QC, C1R, C1S, C3, C3AR1, C5AR1, CABP5, CADM2, CAPG, CASP1, CAV1, CAV2, CCDC80, CCL18, CCL2, CCL4, CCL8, CCN1, CCN2, CCND1, CCR1, CD14, CD163, CD19, CD24, CD36, CD52, CEBPB, CEBPD, CFD, CFH, CFI, CH25H, CHI3L1, CHI3L2, CHIT1, CHST11, CLIC6, CLTRN, CLU, CLUL1, CNGA1, CNGB1, CNTN3, COL11A1, COL15A1, COL1A2, COL3A1, COL6A3, COL8A2, COL9A3, COLEC12, COXFA4L3, CP, CPVL, CRYAB, CSF2RB, CSGALNACT1, CSTA, CTHRC1, CTSC, CTSD, CTSK, CTSS, CXCL10, CXCL12, CXCL14, CXCL16, CYB5R2, CYBRD1, CYP1B1, CYP24A1, CYTIP, CYYR1, DAB2, DACT1, DAPL1, DCN, DCX, DDX60, DEFB119, DHRS3, DKK1, DNER, DPP10, DSP, DTX3L, ECRG4, EDNRB, EFEMP1, EGF, EGFL6, EGR2, EMP3, ENPP2, EPDR1, ERMN, EVI2A, EVI2B, F13A1, FABP7, FAM110C, FAP, FAT1, FBLN5, FBP1, FCER1G, FCGR2B, FCGR3B, FERMT3, FGF13, FGL2, FNDC1, FOS, FOXC1, FRZB, FXYD5, FYB2, FZD6, FZD7, GABRG2, GALNT10, GBP1, GBP2, GBP3, GFAP, GIMAP2, GIMAP6, GIMAP7, GJA1, GLIPR1, GNAT1, GPNMB, GPR143, GPR160, GPR183, GPR34, GPX3, GPX8, GREM2, GRIA2, GRM6, GUCA1B, GUCA1C, GULP1, GZMA, HBB, HCK, HCLS1, HLA-DMA, HLA-DPA1, HLA-DQA1, HLA-DRA, HMOX1, HS3ST2, HS3ST4, HSD17B2, HTR2B, HTRA4, ID1, ID3, ID4, IER3, IFI16, IFI44, IFI44L, IFIT1, IFITM1, IGFBP6, IL10RA, IL13RA2, IL33, IL4I1, IL6, IMPG1, INSM2, ISL1, ITGAM, ITGB2, JCHAIN, KCNJ13, KIRREL3, KMO, KRT18, LAMB2, LAPTM5, LGALS3BP, LGI1, LOX, LRRC39, LSR, LUM, LXN, LY75, LY86, LY96, LYZ, MAB21L2, MAN1A1, MAN2A1, MAP3K8, METRNL, MGP, MICA, MITF, MLANA, MLPH, MMP7, MMP9, MNDA, MPEG1, MS4A4A, MS4A6A, MS4A7, MX1, MXRA5, MYOF, NCEH1, NCF2, NDP, NEFL, NIBAN1, NID2, NMI, NPVF, NTN4, NUPR1, NXPH1, OCA2, ODAM, OGN, OLFML2B, OLFML3, PARP12, PAX6, PCP4, PDE6A, PHACTR2, PHLDA1, PIR, PLA2G4A, PLA2G5, PLA2G7, PLAAT4, PLAGL1, PLAT, PLBD1, PLP1, PLPP3, PLPP4, PLSCR4, PLXDC2, PON2, POU4F2, PPEF2, PPIC, PPL, PRAME, PRELP, PRSS33, PRSS35, PSMB8, PSMB9, PTGDS, PTGER2, PTGFR, PTPRC, PTPRZ1, PTX3, PVALB, PYCARD, PYGL, RAB31, RAB38, RAMP1, RARRES1, RARRES2, RASGRP1, RASSF2, RBM24, RBMS1, RCAN2, RCSD1, RDH12, RGS1, RHO, RLBP1, RNASE4, RNASE6, ROBO1, ROM1, RP1, RPE65, RRAS, RS1, RSPO3, RTP4, S100A11, S100A4, S100A8, S100A9, SAG, SATB1, SCN2A, SEC14L5, SELENBP1, SELENOM, SELL, SERPINA3, SERPINE1, SERPING1, SFRP1, SLAMF8, SLC16A14, SLC16A4, SLC16A9, SLC27A6, SLC2A10, SLC2A12, SLC35D3, SLC38A11, SLC39A12, SLC47A1, SLC6A1, SLC7A7, SLFN13, SMOC2, SNX9, SOSTDC1, SOX7, SOX8, SOX9, SPOCK1, SPRY2, SQOR, SRGN, SRPX, SSPN, SSTR2, ST6GALNAC2, SULF1, SULF2, SULT1C2, SYNPR, TAFA2, TAP1, TCIRG1, TF, TFF1, TFPI2, TGFB1I1, THBS2, TIMP3, TLR1, TM4SF18, TMEM140, TMEM200A, TMEM35A, TMEM45A, TMEM47, TNFRSF1A, TNFSF10, TNFSF13, TNFSF13B, TPBG, TPD52L1, TRIM22, TRIM6, TRPM1, TRPM3, TSPAN8, TSPO, TTR, TYR, TYROBP, TYRP1, USH2A, VAMP8, VCAM1, VCAN, VSIG4, VSTM2A, VWA5A, VXN, WIF1, WLS, WNT5A, YAP1, ZCCHC24

Column: peerj-08-8873-s011.xls-overlap-Unnamed_1
Genes (1801): A2M, AAK1, AARS1, ABAT, ABCA4, ABCA8, ABCC5, ABCD2, ABCG4, ABHD12B, ABHD3, ABI3BP, ABITRAM, ABLIM1, ABLIM3, ACADM, ACAT1, ACBD5, ACKR1, ACOT13, ACSL1, ACSL3, ACTR10, ADAMTS1, ADD1, ADGRA2, ADGRA3, ADGRL2, ADGRL3, ADGRL4, ADIPOR1, AGT, AHCY, AHCYL2, AHNAK2, AHR, AIG1, AK5, AKAP11, AKAP5, AKIRIN2, AKTIP, ALDH2, ALDH3A2, ALDOC, ALK, ALOX5, AMD1, AMN1, AMY2B, ANAPC16, ANGPTL1, ANK2, ANK3, ANKMY2, ANKRD18B, ANKRD6, ANLN, ANO3, ANXA1, ANXA4, ANXA6, ANXA7, AP1G1, APBB2, APC, APLP2, APOC1, APOE, APOO, APOOL, APP, AQP4, ARB2A, ARF3, ARHGAP1, ARHGAP10, ARHGAP11A, ARHGAP11B, ARHGAP12, ARHGAP21, ARHGAP26, ARHGAP28, ARHGAP29, ARHGAP5, ARHGEF28, ARHGEF9, ARL2, ARL2BP, ARL6IP5, ARMH3, ARPP19, ARR3, ARV1, ASAH1, ASAH2, ASF1B, ASPH, ASPM, ATAD2, ATAD5, ATG2B, ATP1A1, ATP1A2, ATP1B2, ATP2B4, ATP5MC1, ATP6AP2, ATP6V0A1, ATP6V0C, ATP6V0D1, ATP6V0D2, ATP6V0E1, ATP6V1A, ATP6V1B2, ATP6V1C1, ATP6V1D, ATP6V1G2, ATRX, ATXN1, ATXN7L1, AURKA, AURKB, B2M, B3GALT1, B3GALT2, B3GAT1, B3GLCT, B4GALT1, B4GALT6, BAALC, BAIAP2L1, BARD1, BAZ1A, BBS10, BBS2, BBS4, BBS5, BBS7, BBS9, BBX, BCKDHB, BCL2L13, BCL6, BEND6, BEX1, BHLHE40, BHLHE41, BKGD, BLM, BLTP1, BMAL2, BMPER, BMPR1B, BNIP2, BPNT2, BRCA1, BRCA2, BRIP1, BSPH1, BTBD8, BTD, BTG1, BTG3, BUB1, BUB1B, BUB3, C18orf32, C18orf54, C1GALT1, C1QTNF3, C3, C4A, C5orf34, C7, CA2, CAB39L, CABP5, CACNA1A, CACNA2D4, CACNG2, CACNG3, CACNG7, CADM1, CADM2, CADM3, CALB1, CALB2, CALM1, CAMK2D, CAMK2N1, CAMTA1, CAPN7, CAPNS1, CAPZA2, CARF, CARTPT, CASP8AP2, CASZ1, CAV1, CAV2, CBLB, CC2D2A, CCDC141, CCDC146, CCDC148, CCDC15, CCDC186, CCDC60, CCDC66, CCDC80, CCDC88C, CCDC92, CCNA1, CCNA2, CCNB1, CCNB2, CCND2, CCNE1, CCNE2, CCPG1, CCSER1, CD164, CD24, CD44, CD47, CD59, CD74, CD81, CD9, CDC20, CDC25A, CDC45, CDC50A, CDC6, CDC7, CDCA2, CDCA5, CDCA7, CDCA7L, CDH10, CDH11, CDH12, CDK1, CDK14, CDK2, CDKN3, CELF2, CEMIP2, CENPA, CENPE, CENPF, CENPH, CENPI, CENPK, CENPN, CENPO, CENPU, CENPV, CEP126, CEP290, CEP55, CEP78, CETN2, CETN3, CFAP20, CFAP263, CFAP418, CFAP47, CFAP91, CFI, CHAF1B, CHD9, CHEK1, CHI3L1, CHL1, CHMP2A, CHMP2B, CHRDL1, CHRNA5, CHRNA6, CHRNB3, CHURC1, CIP2A, CIPC, CIRBP, CISD1, CIT, CITED2, CKAP2, CKAP2L, CKMT1A, CKS1B, CKS2, CLCN3, CLCN4, CLIC5, CLK4, CLPTM1, CLRN1, CLU, CLUL1, CLVS2, CMC2, CNGA1, CNGB1, CNGB3, CNKSR2, CNN3, CNTN4, CNTNAP4, COG4, COLEC12, COPS4, COPS7A, COPZ1, COQ10B, CORO1C, COX20, COX5B, COX7B, COXFA4, CP, CPA6, CPAP, CPE, CPEB4, CPLX4, CPNE6, CPQ, CRABP1, CREBRF, CREG1, CRIM1, CRISP1, CRISP3, CROT, CRYAA, CRYAB, CRYM, CRYZ, CSNK1G1, CT45A1, CT45A2, CT45A3, CT45A5, CT45A6, CTBS, CTCFL, CTNND1, CTNND2, CTPS1, CTSA, CTTNBP2, CX3CR1, CXCL14, CYB5D1, CYBB, CYBRD1, CYP4A11, CYP4V2, DAB2, DAPL1, DAZAP2, DCBLD2, DCC, DCLK1, DCPH1, DCT, DCTN6, DDAH1, DDB2, DDC, DDX3Y, DDX6, DEFB105A, DEFB114, DEK, DENND11, DENND4A, DEPDC1, DEPDC1B, DEUP1, DGKE, DHFR, DHRS11, DHRS3, DHRS7, DIAPH3, DIPK1C, DKK3, DLG2, DLGAP5, DMC1, DMD, DNA2, DNAAF9, DNAH17, DNAJA2, DNAJB4, DNAJC15, DNAJC16, DNAJC19, DNAJC6, DNALI1, DNER, DNM3, DOC2B, DOCK10, DOK5, DONSON, DPH6, DPP4, DPP6, DPP8, DPY19L4, DRD1, DRD2, DSCC1, DSN1, DSP, DSTN, DTL, DTNA, DUSP1, DUSP10, DUX4, DYNC1I1, DYNC2H1, DYNLT1, DYNLT3, DZIP3, E2F1, E2F7, E2F8, EBF3, ECH1, EDA2R, EDIL3, EDNRB, EFCAB14, EFEMP1, EFNA5, EFR3A, EGR1, EIF1AY, ELAVL3, ELMOD1, ELOVL4, ELP4, ELSPBP1, EMC2, EMC3, EMC4, ENO2, ENPP5, ENTREP1, EPAS1, EPB41L2, EPB41L3, EPB41L4A, EPHA3, ERAP1, ERBIN, ERN1, ERRFI1, ERVFRD-1, ESCO2, ETFRF1, ETV1, ETV5, EVI5, EXO1, EXOC6B, EXOSC8, EYA2, EYS, EZH1, EZH2, F2RL2, F3, FABP12, FABP7, FADS1, FAIM2, FAM111B, FAM124A, FAM135A, FAM161A, FAM169A, FAM171B, FANCA, FANCB, FANCC, FANCD2, FANCE, FANCG, FANCI, FAP, FAR2, FAXDC2, FBLN5, FBXO16, FBXO25, FBXO3, FBXO32, FBXO5, FEN1, FEZ1, FEZF2, FGD4, FGF1, FGF14, FHIP1A, FHL1, FLT1, FOS, FOXM1, FRMD4B, FRMD5, FRMPD2, FRRS1L, FRZB, FTO, FZD3, FZD5, G6PC2, GAB1, GABARAPL1, GABARAPL2, GABBR2, GABRA1, GABRA3, GABRB1, GABRB2, GABRE, GABRG1, GABRG2, GABRG3, GABRQ, GABRR1, GABRR3, GAGE12B, GAGE12G, GAGE12I, GAGE12J, GALNT12, GALNT7, GAREM1, GAS2L3, GCC2, GCM1, GEN1, GET1, GFAP, GFRA2, GGH, GINM1, GINS1, GINS2, GINS3, GJC1, GKAP1, GLB1, GLB1L2, GLCE, GLI3, GLRA1, GLRA2, GLS, GLUL, GM2A, GMNN, GNAI2, GNAL, GNAO1, GNAT1, GNAT2, GNB1, GNG12, GNG13, GNG4, GNG7, GNGT1, GNGT2, GNPDA2, GOLGA1, GOLGA4, GOLGA5, GOLGA6L1, GOLIM4, GOT1, GOT2, GPM6B, GPR12, GPR137B, GPR155, GPR158, GPR160, GPR37, GPR63, GPR85, GPRC5B, GPX3, GRAMD2B, GRB10, GRIA1, GRIA2, GRIA4, GRID2, GRIK1, GRIK3, GRK1, GRK7, GSAP, GSKIP, GSTA4, GSTK1, GTF2A2, GTF2B, GTF2H2, GTF2H5, GTF2IRD2B, GTF3C6, GUCA1B, GUCA1C, GUCY1A1, GUCY1B1, GUCY2F, GULP1, H1-1, H1-5, H2AC11, H2AC13, H2AC15, H2AC16, H2AC17, H2AC18, H2AC20, H2AC4, H2AC8, H2AZ1, H2BC11, H2BC12, H2BC13, H2BC14, H2BC17, H2BC3, H2BC9, H3C1, H3C10, H3C11, H3C12, H3C13, H3C15, H3C2, H3C3, H3C4, H3C7, H4C1, H4C11, H4C12, H4C13, H4C2, H4C3, H4C4, H4C8, HADHB, HARS1, HAUS1, HAUS6, HCN1, HEATR5A, HELLS, HERC3, HERPUD1, HES1, HEY2, HGF, HHATL, HIBADH, HIBCH, HIF1A, HIGD1A, HINT2, HIPK3, HIVEP2, HJURP, HK1, HKDC1, HLA-A, HLA-B, HLA-C, HLA-DPA1, HLA-DPB1, HLA-DQB1, HLA-DRA, HLA-G, HLF, HMGB2, HMMR, HMOX2, HOOK1, HORMAD1, HSBP1, HSD17B12, HSPA12A, HSPA1B, HSPB8, HTR1A, HTR1F, HTRA1, HYCC1, ICAM1, ID2, IDE, IDH1, IDH2, IDH3A, IDS, IFI16, IFI6, IFNAR1, IFT43, IFT46, IFT57, IFT74, IFT88, IGF1, IGF2BP1, IGFBP5, IGSF11, IGSF21, IKZF5, IL13RA1, IL6ST, IMPG1, INTS13, INTS7, INTU, IQCK, IQGAP2, IQGAP3, ISL1, ISYNA1, ITFG1, ITGAV, ITGB8, ITM2B, ITPR2, ITPR3, JAK2, JKAMP, JMJD1C, KARS1, KCNA2, KCNAB1, KCNB1, KCND3, KCNH5, KCNIP1, KCNIP2, KCNIP4, KCNJ10, KCNJ2, KCNJ3, KCNMA1, KCNQ5, KCNT2, KCNV2, KCTD7, KDM4C, KDM5D, KDM7A, KDR, KHDRBS2, KIAA0513, KIAA0825, KIAA1191, KIAA1217, KIF11, KIF14, KIF15, KIF18A, KIF18B, KIF20A, KIF20B, KIF21A, KIF23, KIF24, KIF2C, KIF3A, KIF4A, KIF5A, KIF5C, KIFC1, KLF10, KLF11, KLF3, KLHDC1, KLHDC2, KLHL4, KLHL41, KLHL5, KLHL8, KNL1, KNSTRN, KNTC1, KPNA5, KPNA6, KRCC1, KRT222, KRTAP10-4, KRTAP21-1, KRTAP4-11, KRTAP4-12, KRTAP4-7, KRTAP9-2, KRTAP9-8, LAMA3, LAMB1, LAMP5, LAMTOR3, LARP4, LBR, LCE1B, LCN8, LDLRAD3, LDOC1, LENG8, LGALSL, LGMN, LGR4, LHFPL6, LIFR, LIMCH1, LIN7A, LIN7C, LINGO2, LITAF, LIX1, LLPH, LMAN2, LNX2, LONP2, LOXL1, LPAR6, LPCAT1, LPCAT2, LRCH2, LRIF1, LRIG1, LRIT1, LRIT2, LRIT3, LRP1, LRP2, LRRC34, LRRC39, LRRC4C, LRRC63, LRRC7, LRRIQ1, LRRN1, LRRN3, LRRTM4, LRTM1, LSAMP, LUM, LURAP1L, LYN, LYSMD3, LYZ, LZIC, MAB21L2, MACIR, MAD2L1, MAGI2, MAL2, MAMDC2, MAN1A1, MAN2A2, MANBAL, MANEA, MAOB, MAP1A, MAP1LC3B2, MAP3K1, MAP3K5, MAP7, MAPK10, MAPRE1, MAPRE3, MASTL, MBNL1, MBNL2, MBNL3, MCF2L2, MCFD2, MCM10, MCM2, MCM3, MCM4, MCM5, MCM6, MCM7, MCM8, MCOLN3, MDGA1, MDGA2, MDH1B, ME1, MED12L, MEF2C, MEF2D, MEIS1, MELK, MERTK, MEST, METTL15, METTL9, MFF, MFGE8, MFSD1, MGARP, MGME1, MID2, MINAR1, MINDY2, MIOS, MIS18BP1, MKI67, MLLT3, MMP12, MMS22L, MND1, MNS1, MOB3B, MOCS2, MORN2, MPC1, MPDZ, MPP4, MPP7, MPV17, MROH9, MRPL20, MRPL46, MSANTD4, MSH6, MSMO1, MSN, MSR1, MT-ND2, MT-ND6, MT1F, MT1G, MT2A, MTBP, MTHFD1, MTHFD2, MTIF3, MTMR7, MTUS1, MTUS2, MUC12, MXRA7, MYB, MYBL1, MYBL2, MYCN, MYL12B, MYL4, MYO3B, MYO5B, MYO6, N4BP2, N4BP2L2, NAALAD2, NAE1, NAGK, NAP1L3, NAPA, NAPB, NAPEPLD, NAPG, NASP, NAV2, NAV3, NBEA, NBR1, NCALD, NCAPD2, NCAPD3, NCAPG, NCAPG2, NCAPH, NCEH1, NCOA1, NCOA3, NCR3LG1, NDC80, NDFIP1, NDFIP2, NDNF, NDP, NDRG2, NDRG4, NDUFA2, NDUFB5, NDUFS3, NEBL, NEDD4, NEFH, NEFL, NEFM, NEIL3, NEK2, NEMP1, NEMP2, NETO1, NETO2, NEURL1, NFASC, NFAT5, NFE2L2, NFIA, NFIB, NGFR, NIPAL2, NIT2, NKAIN2, NKIRAS1, NLGN1, NLGN4Y, NME5, NMU, NOTCH2, NPC2, NPNT, NPTN, NPVF, NR1D1, NR2E1, NR2E3, NRIP1, NRIP3, NRL, NRM, NRN1, NRXN1, NRXN3, NSF, NSMCE2, NT5DC1, NT5DC2, NT5E, NTM, NTRK2, NUDT4B, NUDT7, NUF2, NUP155, NUP93, NUSAP1, OAF, OAZ1, OCLN, OGFOD1, OLAH, OLFM2, OLFM3, OLR1, OPCML, OPN1LW, OPN1MW, OPN1MW2, OR10A2, OR10G9, OR10H2, OR10J1, OR10K1, OR10R2, OR10X1, OR12D2, OR12D3, OR13C3, OR13C4, OR13F1, OR14A2, OR14J1, OR1A2, OR1C1, OR2B3, OR2B6, OR2J1, OR2J2, OR2J3, OR2M5, OR2T12, OR2T2, OR2T27, OR2T29, OR2T3, OR2T33, OR2T34, OR2T35, OR2T5, OR2W1, OR4A47, OR4C12, OR4C13, OR4C45, OR4C46, OR4D10, OR4F16, OR4F17, OR4F21, OR51F2, OR51G2, OR51L1, OR52B4, OR52B6, OR52E6, OR52J3, OR52N5, OR5A2, OR5D16, OR5F1, OR5M3, OR5V1, OR6C3, OR6C74, OR6C75, OR6C76, OR6K2, OR6K6, OR6N1, OR6N2, OR6P1, OR6Y1, OR8B2, OR8B3, OR8H2, OR8K1, OR8K5, OR9G1, ORC3, OSBP2, OSBPL10, OTULINL, OXR1, P2RY10, P3H2, PACSIN1, PADI2, PALB2, PALS1, PAM, PAPPA2, PARPBP, PARVA, PATJ, PAWR, PAX6, PBK, PCARE, PCBP3, PCDH11X, PCDH11Y, PCDH15, PCDH18, PCDH9, PCDHB3, PCLAF, PCMT1, PCMTD1, PCMTD2, PCNA, PCP4, PCP4L1, PCSK2, PCYOX1, PCYT1B, PDC, PDCD4, PDE1C, PDE3A, PDE5A, PDE6A, PDE6B, PDE6C, PDE6D, PDE6G, PDE6H, PDE7B, PDE8B, PDLIM5, PDPN, PEA15, PEBP1, PEBP4, PELI1, PFN2, PGK1, PGM2, PGM3, PHC3, PHGDH, PHLDA1, PHLPP2, PHYHIPL, PIGB, PIGK, PIH1D2, PIK3C2A, PIK3CB, PIK3R1, PIM1, PIMREG, PIP4P2, PIP5K1B, PITPNA, PIWIL2, PJA2, PKP1, PLA2G5, PLA2R1, PLCB1, PLCB4, PLCD4, PLCH1, PLD3, PLEKHB1, PLK1, PLK4, PLOD2, PLP1, PLPP3, PLPPR5, PLTP, PLXDC2, PMAIP1, PMP22, POC5, PODXL, POGLUT3, POLA1, POLA2, POLD3, POLE, POLE2, POLH, POM121L2, PPARGC1A, PPAT, PPEF2, PPFIA2, PPIL6, PPP1R1C, PPP1R3C, PPP2CB, PPP2R2B, PPP2R2C, PPP3CB, PPP3CC, PPP3R1, PPT1, PRAME, PRC1, PRCP, PRDM8, PRELID2, PRELP, PREPL, PREX2, PRIM1, PRIM2, PRKAA2, PRKACB, PRKCA, PRKCB, PRKCE, PRKCZ, PRNP, PROX1, PRPH2, PRPS2, PRR11, PRR20A, PRSS2, PRSS35, PRUNE2, PSD3, PSMA4, PSMA6, PSMB6, PSMD10, PTCH2, PTER, PTGFR, PTN, PTP4A3, PTPN13, PTPRD, PTPRG, PTPRJ, PTPRM, PTPRZ1, PUS7L, PVALB, PYGL, PYROXD1, QDPR, RAB14, RAB18, RAB28, RAB30, RAB31, RAB3A, RAB3C, RAB3IP, RAB41, RAB5B, RAB5C, RAB6B, RAB7A, RACGAP1, RAD17, RAD51, RAD51AP1, RAD54L, RALYL, RANBP3L, RAP1GDS1, RAPGEF4, RARB, RASGRF1, RASGRP1, RASSF2, RASSF4, RB1, RBBP8, RBFOX2, RBL1, RBL2, RBM15, RBMS1, RBMY1A1, RBMY1B, RBP4, RBPMS, RCAN2, RDH10, RDH12, RDH8, REEP5, REPS1, REPS2, RFC1, RFC2, RFC3, RFC4, RFC5, RFTN2, RFWD3, RGR, RGS7, RGS7BP, RGS8, RGS9, RHO, RHOBTB1, RHOC, RHOJ, RHPN2, RIMS2, RIN2, RLBP1, RMI1, RNASEH2A, RNF141, RNF150, RNF170, RNF180, RNPC3, ROBO1, ROBO3, ROM1, RP1, RPGRIP1, RPGRIP1L, RPH3A, RPP14, RPS4Y1, RRAS, RRH, RRM1, RRM2, RRM2B, RS1, RSKR, RTBDN, RTKN2, RTL8C, RTN4, RUMY4, RUNDC3A, S100A10, SACK1D, SAG, SAMD12, SAMD15, SAMD7, SAMSN1, SAR1B, SARAF, SAT1, SATB1, SBSPON, SC5D, SCAMP5, SCD5, SCG3, SCML1, SCML2, SCN2A, SCP2, SCRN3, SDHB, SEC11C, SEC14L2, SEC62, SEL1L3, SELENOP, SELENOT, SEMA3A, SEMA6A, SEMA7A, SERF1A, SERINC1, SERINC5, SERPINA3, SERPINA5, SERPINF1, SERPING1, SERPINI1, SERTAD4, SESN1, SESN3, SETD3, SFMBT2, SGCD, SGIP1, SGMS1, SGO1, SGO2, SGTB, SH3BGRL, SH3BGRL2, SH3KBP1, SIAE, SIK2, SIPA1L1, SKA1, SKA3, SLAIN2, SLC12A5, SLC15A2, SLC16A6, SLC17A3, SLC17A6, SLC17A7, SLC1A3, SLC1A4, SLC20A1, SLC23A2, SLC24A1, SLC24A2, SLC24A3, SLC24A4, SLC24A5, SLC25A12, SLC25A4, SLC30A9, SLC35A5, SLC35F1, SLC38A3, SLC38A5, SLC38A6, SLC44A5, SLC46A3, SLC4A10, SLC4A4, SLC4A5, SLC4A7, SLC60A1, SLC6A1, SLC6A6, SLC6A9, SLC7A11, SLC7A2, SLC7A3, SLC7A8, SLC9A6, SLCO4C1, SLF1, SLFN11, SLFN13, SLIT2, SLITRK1, SLITRK2, SLITRK3, SLITRK6, SLN, SMC1A, SMC2, SMC4, SMC6, SNAP23, SNAP25, SNCB, SNCG, SNRPB, SNRPN, SNTB2, SNX10, SNX14, SNX2, SNX25, SOD1, SORBS1, SORBS2, SOX14, SOX2, SPAG5, SPARC, SPARCL1, SPART, SPATA18, SPC25, SPHKAP, SPOCK1, SPOCK2, SPON1, SPP1, SPRED1, SPRR2A, SPRR2B, SPRR2E, SPRY2, SPRYD3, SPTAN1, SPTBN1, SQSTM1, SRGAP1, SRI, SRXN1, SSBP2, SSRP1, SSX2, SSX4, SSX7, ST18, ST3GAL5, ST6GALNAC2, ST8SIA2, STAC2, STAM2, STAT3, STIL, STK35, STK39, STMN1, STOX1, STRA6, STX12, STX1B, STXBP1, STXBP3, SULF1, SULF2, SULT1C4, SV2B, SV2C, SVOP, SYK, SYNPR, SYT1, SYT11, SYT2, TAAR6, TACC3, TADA2B, TAFA3, TAFA4, TAGLN3, TANC1, TAOK3, TAPBP, TAS2R16, TAX1BP1, TBC1D19, TBC1D9, TBR1, TCAIM, TCF19, TCF4, TCF7L2, TCP11L2, TDRD7, TENT4B, TERF2IP, TES, TEX15, TEX9, TF, TFAP2A, TFAP2B, TFAP2D, TFF1, TGFB2, TGFBR1, THBS4, THRA, TICRR, TIMMDC1, TJP1, TJP2, TLN2, TM7SF3, TMA7, TMBIM1, TMED10, TMED4, TMEM106B, TMEM138, TMEM167B, TMEM232, TMEM244, TMEM248, TMEM254, TMEM37, TMEM47, TMEM50B, TMEM97, TMEM9B, TMOD2, TMPO, TMSB15A, TMSB4X, TMX3, TNC, TNFAIP1, TNFRSF10B, TNIK, TNR, TOB1, TOB2, TOM1L1, TOM1L2, TOP2A, TOPBP1, TOX, TPD52, TPH1, TPRG1L, TPRX1, TPX2, TRAK1, TRAPPC4, TRDN, TRH, TRIM2, TRIM22, TRIM43, TRIM49, TRIM51, TRIM59, TRIM8, TRIP11, TROAP, TRPC5, TRPM1, TRPM3, TSC22D1, TSHZ2, TSPAN31, TSPAN7, TTC14, TTC39C, TTK, TTLL1, TTN, TTR, TTYH1, TXNDC12, TXNIP, TYMS, UBE2C, UBE2G1, UBE2H, UBE2S, UBE2T, UBE2Z, UBL3, UBLCP1, UBR7, UCHL1, UFL1, UFSP2, UGCG, UGT2B10, UGT2B7, UHRF1, UIMC1, ULK4, UNC119, UNC13C, UNG, UQCRC2, USH2A, USO1, USP10, USP13, USP17L2, USP32, USP46, USP49, USP9Y, UST, UTP4, UTY, VAMP1, VAMP2, VAMP3, VAMP4, VANGL2, VASH1, VAT1L, VIM, VMP1, VPS13C, VPS13D, VPS35, VPS37A, VPS41, VRK1, VSNL1, VSX1, VSX2, VTN, VWA5A, VWA8, VXN, WASHC3, WBP2, WDHD1, WDR17, WDR47, WDR76, WDTC1, WEE1, WIF1, WSCD1, WWP1, XRCC2, YBX3, YPEL2, YPEL5, YWHAB, ZBTB20, ZBTB38, ZBTB4, ZC3H6, ZDBF2, ZDHHC2, ZFAND6, ZFP1, ZFY, ZHX2, ZIC1, ZMAT1, ZNF25, ZNF326, ZNF347, ZNF367, ZNF382, ZNF385B, ZNF385D, ZNF483, ZNF540, ZNF679, ZNF704, ZNF724, ZNF730, ZNF780B, ZNF804A, ZNF850, ZWILCH, ZWINT
